Gene lists read by software from the paper's tables and supplementary files (Rummagene). Names were converted to human gene symbols, whatever the organism studied; row order is not kept.

Genes (8): ALPL GDF15 IL10 IL1RN IL37 RPL22 RUNX2 TBP
Column: dentistry-12-00039.nxml-Table_1-Gene_Symbol

Paper: PMC10888100
